Paper: PMC3013086
Gene lists read by software from the paper's tables and supplementary files (Rummagene). Names were converted to human gene symbols, whatever the organism studied; row order is not kept.

Column: 1471-2407-10-672.nxml--Up-regulated_genes
Caption: Functional classification predicted biological consequences of the up-regulated genes in PC3-AKR**1**  Up- and down-regulated genes and their representing functional groups in PC3-AKR1C3 transfectantsCALB1CD70DDIT4FAM162AFTH1HCLS1ID1IL1RNLDLRNEFLPERPPMAIP1PRDM1RUNX2SERPINB5
Genes (7): KLK6, BEX1, HBEGF, KLK3, FBLN1, FGD3, WNT5B

Column: 1471-2407-10-672.nxml--Unnamed_2
Genes (15): NEFL, CD70, PRDM1, SERPINB5, ID1, IL1RN, PERP, DDIT4, LDLR, CALB1, FAM162A, PMAIP1, FTH1, HCLS1, RUNX2

Column: 1471-2407-10-672-S2.XLS-Sheet1-Unnamed_4
Caption: AKR1C3-positive PCa. When a threshold was set at 3 SDs above noise level, approximately 1**2**  Additional file 2List of genes down-regulated in ACR1C3 transfectants. 76 overlapping genes from both analyses presented first, followed by 9 unique genes from associative analysis, followed by 77 unique genes from BRB ArrayTools analysis. Bold and italicized were 58 genes expressed in Human and in PC-3 cells  Click here for file
Genes (119): CXCL5, PANK3, PPIAL4A, SP8, IQGAP1, PTGES3, FST, ARL13B, TC2N, PRSS3, NARS1, IER3IP1, SERPINB5, CXCL2, MISP, SERINC1, TPBG, PDE8A, CEP15, CXCL8, ZNF223, SERPINB8, GOPC, LDLR, YIPF5, AIDA, WASHC4, PERP, NGEF, FTH1, ID1, MIB1, COMMD3, VPS4B, PTMA, TMX3, FGD6, TWF1, IMPA1, PEX3, NEFL, ZBTB11, RUNX2, RBM7, WSB2, RPLP1, THOC3, YWHAG, CXCL1, CAPZA1, RBFOX2, NPTN, OTUD4, ABTB3, CD70, KATNBL1, RBBP4, CD164, EHF, CAST, PTP4A2, UQCRC2, CDH11, RELCH, HSPA5, DLAT, PMAIP1, MT1F, IDI1, ZNF532, FAM162A, CKB, HS3ST3A1, HAS2, EAF1, KPNA2, MBD2, RAP2C, CALB1, MED23, DDIT4, CHMP4C, RIOK3, FLNB, ESCO1, AMMECR1, CYP51A1, FUT8, B3GNT5, RAB27B, SEC11C, SEMA3C, IL1RN, MTMR6, PRDM1, RPL27A, USP38, SMARCA5, EIF1AX, ABHD17B, DBNDD2, BLVRB, ACTR3, F11R, NAA16, ATF4, KLHL7, CXCL6, CCDC68, KCNK1, SDCBP2, CASP6, HCLS1, SERPINB2, ABCE1, SERINC3, ABHD3, SYNJ1, SNRPN

Column: 1471-2407-10-672-S1.XLS-Sheet1-Unnamed_4
Caption: Gene expression profiles were compared between PC3-mock and PC3-AKR**1**  Additional file 1List of genes up-regulated in ACR1C3 transfectants. 27 overlapping genes from both analyses presented first, followed by 43 unique genes from BRB ArrayTools analysis. Bold and Italicized were 16 genes expressed in Human and in PC-3 cells  Click here for file
Genes (62): IL1R2, CST6, PGM5, KLK3, XCL1, IGFBP4, GNPDA1, POLR3H, FBXO27, FBLN1, MT1X, TTC17, METRNL, P3H2, TGM2, CYFIP2, SLC44A3, CALB2, FBXL16, KANK1, WASF3, DLK2, TMEM125, NOX5, TRAPPC6A, ZNF471, KLK5, S100A9, BEX3, HBEGF, APOBEC3C, LOXL1, HES7, SLC25A4, SOX7, FSD1, PRRT3, ZSCAN18, NANOS1, GRHL2, NUDT11, WLS, MPV17, OSCP1, IRS2, TMPRSS2, FBXO32, MMP23B, WNT5B, JPH2, CPVL, BEX1, KLK6, FGD3, ARHGAP23, ZNF416, SHMT1, SLC16A10, EXO5, TCN1, FLVCR2, PRKCH
